Source: Rummagene, which extracts columns of genes from supplementary tables. Genes are given as human symbols even where the study used another organism, and not in the table's order.

Genes (6): C6orf15 CRYGD IFNG PRSS3 SGPL1 SMN1
Column: fneur-12-633500.nxml--Abbreviation
Caption: the cingulate gyrus and insula, temporal pole, basal ganglia, and thalamus. As listed in **Table 1**  List of selected anatomical regions, corresponding ROIs according to the AAL atlas, and brain partitions used to assess anterior-posterior age-related gradientsIFGvmPFCdlPFCSPLMTGSTGACCPCCSMA

Paper: PMC8021915
